Paper: PMC4393599
Gene lists read by software from the paper's tables and supplementary files (Rummagene). Names were converted to human gene symbols, whatever the organism studied; row order is not kept.

Column: 12953_2015_Article_66.pdf-14-Candidate
Genes (6): CALU CDH2 ELAVL1 FBLN1 FGB HNRNPK
